Paper: PMC11519383 (part 2 of 3)
Source: Rummagene, which extracts columns of genes from supplementary tables. Genes are given as human symbols even where the study used another organism, and not in the table's order.

Column: 41467_2024_53295_MOESM6_ESM.xlsx-D7_IR-Unnamed_6
Genes (2295): TPM3, PCSK6, VSX2, RAD23B, SLC26A11, EDRF1, SLC5A10, ACER2, SRGN, HDAC4, PCBP3, TMBIM6, TRIQK, KRTAP12-1, ANKLE2, YOD1, ACTRT2, DIP2C, CAST, DHX15, ITGB4, DDAH1, RRM2, APCDD1L, ARSD, HDAC7, MCM5, ANXA10, EPS15L1, SNX33, IFFO2, MATN1, ORAI2, HSPH1, CHST12, EMP1, GNB1L, CASP7, MRPS26, LRMDA, SHC3, MYO9B, MAPK3, WDR86, RYR1, VIRMA, NODAL, KCNIP3, DNM1, STOML1, AGBL1, NMS, FBXO32, SLCO2A1, CABIN1, SPIN2B, TFCP2L1, ZCCHC2, PHC2, APEH, ATXN1, COQ8A, RAB3IL1, C1orf210, PON2, CHERP, BARX1, CPA1, TOB1, PSMG4, WEE1, MMP14, SEC16B, AOAH, FAAP100, FXYD4, ANKRD44, GMPR, ADK, ANAPC4, TRMT6, SAXO4, ZFAND2A, WDR27, ZNF665, PACC1, PEX5L, ANK2, CHST4, GLB1, ZBTB18, PXYLP1, CTSK, ZBED5, MPZL1, REPIN1, MPHOSPH10, RAB11FIP5, SFXN1, BMP15, RNASE11, ALOXE3, SLC6A6, EHMT1, UMODL1, TOM1, ZNF669, IDE, HES3, PRDM16, NQO1, LUC7L3, CRYBB3, KIFBP, TMPRSS2, TBC1D1, PNPLA2, LDOC1, PIK3R6, TMEM170B, SOD2, SLC15A4, GOLGA6C, NAA25, NKAIN1, ABCA2, MMP17, RNF24, ZMAT4, TP53, C12orf57, HEXD, CKAP5, NSUN4, CHIT1, CIMAP2, SYNPO, MAG, ANTXR1, DPM1, CYP26A1, RNF180, CEP170B, TCF3, MAP3K10, RHOU, BRF1, FBXL16, DIP2A, GJB5, LIMK2, INAVA, POLR2G, SMC3, GRAMD1B, TYK2, G3BP1, OTOS, GALR3, AKT1, ZNF552, STMND1, NFIX, ABCA4, HPSE2, STMN4, CAMTA1, RPSA2, NXN, PPIF, CYFIP2, AHRR, RNF125, MRPL40, PSMB10, AQP1, CEP68, TSSK6, ABCD4, EIF2B3, BPIFB4, SRD5A3, UBE2V2, SYCE3, HSP90AB1, REST, RIMS3, LETMD1, AGO4, ATP2B3, SLC26A9, KCNK9, WDR74, AQP2, DCSTAMP, MCC, RASGEF1A, PRKCE, NAT10, RMND5B, EBF1, UPK2, PFKP, MAN2C1, DOCK2, FAM117B, SMYD2, ATIC, C2orf72, VSIR, SMARCA4, SLF2, COG8, PI4KB, MAU2, ARL6IP1, KCNMA1, NT5C2, ADGRE1, MAPRE1, ECE2, SLC35H1, ARID3B, SLC32A1, MON1A, ARRB1, RPA2, LMOD3, TMEM266, TMEM217, TECPR2, ATP13A2, SPATA20, CACNG4, SERPINA7, INPP5A, M6PR, KDF1, PDZD2, CTDP1, TACC1, PGA5, DEAF1, AQP3, CDCP1, INTS1, IL40, GPR132, DHX35, TP73, TXNRD1, DENND3, CXXC5, DOCK4, KCNC1, NEUROD2, NUDC, ZBTB8A, INSYN2A, C1orf159, PCNT, ADAMTSL4, GATAD2A, ACKR3, CABP7, NUMA1, PGCKA1, EIF3D, NKX2-8, COPZ2, THBS1, KIAA1671, NUDT14, CIT, LRRC74B, SHC2, MYO7B, MRC2, ITPR3, CCPG1, JMY, AREL1, ULK1, TTC22, WFDC1, GMDS, SLC45A3, PRKCZ, ATP2A2, ELOB, FUOM, ZFHX2, AP1S3, DUS3L, DRAP1, NTF3, AIP, ELOVL1, CDK5RAP2, CTPS1, ARSI, ZNF879, ZNF350, DHCR7, PRRC2B, THSD7B, IER5, CREB3L2, TBX15, SETD4, FAM78A, WNT8B, FADS2, SRRM1, POTEA, MTDH, TMEM45B, NCKAP5L, CACNG2, RBM5, SLC44A2, IRF2BP2, ABCC4, ZNF274, DPYSL3, KLHL36, PLCL2, SPINK5, DENND2B, MAP7D3, TSHZ3, POLR1A, MRPL44, NKX2-5, KCNQ1, LTBP3, ZNF32, GOLGB1, CDH3, MTRES1, USE1, CHMP1A, BIN1, SLC22A1, TNR, HSD17B12, GGTLC1, PMM2, TCERG1, MXI1, SH3BP5L, PXDN, ECHDC3, OLFM1, FAM53A, BOD1, MYO5A, TMEM233, MBNL2, GP1BB, CST7, TINCR, ISCU, TDRD9, COL6A2, APOBEC3B, GANAB, SEMA5B, SEMA6B, CTF1, GPR55, KIF16B, KLHL3, TBL1X, CACNA1D, LRP1, ACTR3B, C19orf12, NUDT19, CRYBA1, PPFIBP2, ADAMTS6, TRIB3, FRMPD3, MORF4L1, SLAIN2, CELSR1, UCHL5, IKBKG, ZNF629, SIPA1L3, SNTG1, PCDH15, ATG14, UNC13D, SLC35F5, TACR1, RUNDC1, ATP9B, FRMD6, CHRNA4, KCNU1, CCNY, TECTA, ICOS, ISY1, GNA15, GNAZ, ZNF709, RAB43, JPH4, APBB2, DPYSL4, PTPN23, BIN3, KSR2, B4GALT4, NTNG2, CRK, NT5DC4, PIGM, CCT6B, NFIC, COL6A3, CNGA1, CTDSPL, ATP2C1, CUEDC1, ATP10A, SGMS1, KTN1, MID2, PNPT1, VILL, WTIP, ADGRG6, JRK, TXN2, MYL6B, TCERG1L, PDGFRA, MRPL18, SEZ6, PPP2R5B, GFPT2, TPM2, CELF5, FSTL4, APOB, SPP2, AKR7A2, IGLON5, GAA, EIF4EBP1, CD74, APOL6, SFI1, TTC7A, PANK1, SLC12A2, ZNF341, LNX2, COPS7B, TGM2, PLXNA1, CREBBP, RBM14, GPR26, PRLHR, GLI2, TEF, HEATR5A, KCNAB2, SAMD11, IER2, SRRM4, PNMA5, MYO18A, PLBD2, SNRNP70, PEG3, ART3, COL23A1, DNAJC11, HIC1, HFM1, BCL9L, GPR37L1, TRAF1, TNIP2, SDS, NME4, CBLC, HTATIP2, PRSS53, BCL6, SMU1, POPDC2, DPEP1, ATP7B, LHCGR, B3GNT4, MAPK13, FLCN, HS6ST3, FAM107B, HPCAL1, SSBP3, TTC7B, LONP1, GPC1, MRPL20, COX8A, ADSS1, TIAM1, LPP, SPR, PHYHIP, DTNBP1, NRG1, SAFB2, TRAF6, PAX3, KIF26A, ZNF287, USP14, PRKCD, MPPED1, ZNF626, ABTB3, TMEM250, MED12L, ZNF217, TSPAN9, NES, UQCRHL, DYRK1A, DYNC1H1, CECR2, SPMAP2, RRP12, ACAN, ALG1, CACTIN, PRSS41, RAPGEFL1, DIRAS2, C1orf216, LDLRAD2, PLA2G2D, CIITA, ODAD1, UTRN, PRELP, ANKDD1A, RNF185, NOVA2, RELT, RUBCN, ZNF675, LIMD2, RBMS3, ZMAT5, TANGO2, NANP, GLIS2, CCND1, SGCD, HMGB1, ATL3, EPS8L1, XXYLT1, MBTPS1, CLEC16A, RIPOR1, MN1, SFRP5, ARHGEF19, KALRN, SERHL2, POLR2F, CXCR4, MYH9, MCCC1, PARD6G, CORO2B, ALDH1L2, ANXA5, CACNA1B, RBPMS, RGS17, CALD1, NAA60, ACVR2A, GABBR2, LPIN3, NR2E3, HSPA5, NXNL2, SRC, ENGASE, TALDO1, CCBE1, VRK1, SYTL1, CST2, CDRT4, HMGCS1, KCNG1, SLC13A5, PDE4D, CD55, EXOSC1, ADNP, STMN2, TBC1D31, PDLIM4, PHLDB1, MPRIP, NHS, FEZ2, HAL, CDA, EIF4E, WDFY4, BEST2, MTAP, GML, HK1, ST6GALNAC4, ZDHHC8, KCNIP4, CYTH1, DTNA, USP22, PRKAG2, SHB, SPARC, SLC34A1, C1QTNF8, PTK6, CD84, CD82, BCDIN3D, FRMD5, CLPB, TMEM220, GPCPD1, SETD7, CD163, SPC24, PTPRH, GSN, ST14, ARG2, DNAAF9, CYP26B1, LAMB1, TMEM41B, GON4L, LMF2, HSD11B2, USP40, ULK2, POLE, HMGN4, COL12A1, SRSF5, CEP44, FKBP1B, CLCN2, UBE3B, C11orf96, NUP133, ASIC2, SERPINC1, CADM1, GPR35, TAOK1, BLTP2, RBFOX1, HIVEP3, SLC68A1, GPBP1L1, ZFYVE21, PIP5K1B, NAAA, DYNC2I2, PPP1R3C, SLC9A7, QRICH2, MCTP1, NOM1, RASSF10, MYO7A, MINDY4B, ARFGAP3, DPF3, CD9, RCN1, ATXN2L, CHST8, RASGEF1C, PACRGL, ALG5, FER1L6, DUSP26, NPAS3, MYCBPAP, MBD3L3, SDR39U1, FRMD4B, KCNE4, FGFR2, MAFA, CALML4, DNAI1, RPL19, RAB44, APOBEC3A, GNA14, MSI2, KATNAL1, OGFRL1, PFDN1, CCNJL, MTMR6, FTH1, CYP2B6, SMAD3, ARFGEF2, AKAP1, CAMK2B, ALDOA, EVC, PARVB, ABHD17B, JPH2, TKT, ZNF569, UBE3A, RAB27A, SLC9A1, RCVRN, CDC42EP3, CA4, P4HA2, RABL3, TCF15, PIAS4, WWC3, ANKRD11, NLRC5, OGFR, TNFRSF12A, PABPN1L, KCNT1, RALB, TMPRSS13, ZNF358, OR1F1, FOXO3, MAOA, STX18, PTPRG, FOXE3, ACTL7B, SH3TC2, CFAP73, CAMKK1, RHBDL2, DTNB, ROMO1, VDAC3, ATP2B2, SPINT2, CXCL13, ESRRB, NABP1, CNIH3, CEMIP2, VRK3, MAP6, MANF, SNRPN, SLC22A23, ZACN, GFAP, GGT5, DCD, CLPS, ZNF799, CD247, PHACTR3, ANO2, FBXL19, C20orf204, SYNC, STYXL1, KCNJ11, BMP6, EXOSC3, CEP162, ADRA2A, GIPC1, TRMT44, MTRF1, MIB2, RERE, NUP210, MEF2D, RNF222, IFT38, PEX11G, ATOX1, VAC14, OR6C76, ZNF121, PTDSS2, LRRC74A, EXOSC4, VPS37B, SLC35F6, SNAPC4, SYN2, ASAP2, ONECUT3, CLPTM1, ZNF446, IKZF1, MX2, SLC43A1, TJAP1, GRB14, CXCL12, TMIE, CRB2, ALX4, MIIP, CIMIP2B, MED9, NRP2, SH3BP4, MAN1C1, METTL16, RBM45, ACAD9, RRAS2, HDAC11, ADGRB1, MACROH2A2, ARHGEF37, HTR1A, ANGPTL8, GFI1B, LOC400499, LRRC43, CHPF2, ENOX1, GRB10, CDC42EP1, TRAPPC9, MLXIPL, ARHGAP31, WDR20, RILPL1, AHDC1, NRCAM, RIPOR3, TRIB1, SRRM2, CEACAM19, RPL29, ABRAXAS2, ARK2C, GPR3, DNAJC13, ASPSCR1, PRND, SYVN1, HS6ST1, FMO4, MAVS, H2BC6, KIF1A, SLCO2B1, MAFK, IGLL5, SLC46A1, M1AP, MMP1, TMEM108, PLEKHG5, VIPR1, EXOC3L2, KCNAB3, PARVA, MED26, POLR2I, STXBP6, IGF1, SULF2, PEMT, TOX2, UNCX, GGTA1, MYL10, LORICRIN, TCFL5, EMC8, YPEL5, GAS6, URM1, RAB11A, ATP2C2, MYO1C, HMG20B, MLPH, PDE8A, SP2, NTM, RAB37, TNFSF4, ADAP1, GCLC, CHMP4B, DTX1, SLC23A1, KLHL11, CAMK2N1, PHF21B, AXIN1, LYNX1, PTK7, SIX1, UBE2O, NTRK2, SORCS2, NLRP13, RFC3, RBM24, EPHB1, IQSEC1, LGALS16, PCOLCE2, COMT, PHLDA1, HS6ST2, AGXT, PTH1R, TRIM14, NFATC2, RCOR1, ERICH6B, UBXN6, RPS6KA2, NPTN, TFAP2C, CTNNB1, KLF15, ITIH5, DGAT2, EPHB2, AHNAK, IER3IP1, IGSF23, CDYL2, NRXN1, XKRX, KCTD2, DOK7, C14orf93, SPRN, TGFBI, TRPC4AP, APC, RBFOX3, UTP25, AMIGO3, DYM, ZNF423, GPRC5C, SVIL, FAM168A, CCN1, PITPNM3, GRIFIN, ZNF229, MED17, HAO2, ERICH1, CSAD, CMPK1, PDZD4, ITK, FMNL2, IRS2, VIT, SCNN1B, CEMIP, THRB, HTRA1, TXNDC12, NHP2, GALNT2, P2RY2, SLC2A9, RRAGC, LARGE1, MBNL1, COX4I1, GBGT1, FSHR, CAMK2A, CSPG4, EVI5L, SLC14A2, PIGS, MED30, FGFR4, AGTRAP, TNPO2, TTF2, APOL4, ACADVL, C11orf87, VXN, RNF212, SIPA1L1, CKB, ACSL3, NEURL1, SREBF2, CHCHD1, PLXND1, PRR16, SERTAD2, SGMS2, MTA3, GABRG3, TMCC1, GINS4, ADAMDEC1, PTPRA, PNMA8B, DBF4B, CRADD, JAKMIP3, PTGFRN, AHCY, S100P, RHCG, GNA12, LY6D, CCDC69, HEG1, ZNF316, RAP1GAP2, SMYD4, CCNE1, CDH5, TLE3, DLGAP4, MGAT5, QSOX2, CYB561D2, TGFBR3, ATOSB, LEMD2, PRMT2IP, GRIK3, FAM111A, RBP4, RANBP6, BID, MAP1A, RAC2, KCNJ5, ETV4, ERFE, GSK3A, APBA2, DENND1A, JMJD7, FUCA1, KCNIP1, REEP2, PRR22, MOB3A, CLVS1, PTPRM, NAGPA, CEP350, TENM2, RASD1, SLIT3, ADCK1, NPAS1, PRG3, RHEB, SAP30BP, KIAA0232, CSMD3, ABHD16B, PSAT1, SCART1, MGAT5B, AKAP6, ALDH3B1, GALNT3, NOL3, PPP4R3B, AKAP13, SEPTIN11, MMP2, FAM110D, MYL1, MACF1, STC2, NHSL3, SDE2, PALMD, GPS1, KANSL2, STARD4, GUCA1A, USP16, ZHX2, FCER2, SYT17, CD300LG, BRSK2, KRTAP5-7, DLG5, MXRA7, NELFA, PAK5, COL22A1, ALPI, GPR107, MROH2A, ALKBH4, TMEM40, SLX9, TRIAP1, VMA22, ADAMTS14, PLAAT2, ZNF708, TNS1, ERN2, CNGB1, ASTL, KDM4B, WNK2, SH3YL1, WDR5, RAB3GAP1, CD8B2, OGDHL, RAB3B, MTMR11, H2BC11, CLCN1, IFT57, AMMECR1, RXRA, RCC1L, PLXNB2, ABLIM2, GHITM, CNP, GPX1, ANP32B, FCSK, CACNA1I, GNE, MXRA8, AKT2, SAMM50, KLC1, TPCN2, MTCL2, ERCC4, ZNF625, DYNC1I2, ATP8B4, KDM2A, IL1R1, ABCG1, CCDC85C, LTBP4, VANGL1, DPRX, FTCD, USF3, FAM107A, AJUBA, LRSAM1, GARNL3, PGF, SPSB1, SLC24A2, CHST3, GPR137B, OR1I1, MYLK, WLS, DCPS, PDCD2L, PPFIA4, MIDEAS, GNAI3, FAM186B, ASTN2, SPOCK3, MAT1A, PRDM10, MTG2, MRGPRF, DOCK10, ZNF14, SPOCK2, INSR, MRPL58, ABHD1, P2RY6, PRKG1, BCS1L, KCTD15, ZNF594, TXLNG, MRGPRX1, SORT1, EXPH5, C1orf52, GXYLT2, CAP1, NISCH, IGSF9B, ZNF292, DNAJC7, GJB6, UNC119B, WNT7A, CAMK2D, MYO3B, HIF3A, MAGI1, TPM1, BOC, HK3, COL4A1, MCF2L, DNAJC5B, PSG9, CFL2, S100A11, TBC1D15, PPP4R2, REG4, KNSTRN, C5orf47, FYN, ATP5MF, MED13, TULP4, BCAR3, UBE2T, ZNF518B, RAB11FIP4, LOXL1, RASD2, P2RX1, SPEG, LSS, MAP7D2, PSG11, IGSF1, ERCC6, DNAAF5, PILRA, ZNF484, LRPPRC, ZNF362, L3MBTL4, GABARAPL2, LAPTM5, PLEKHM3, COL6A1, DENND2D, SPNS2, PISD, CTLA4, CLIP2, TCF20, DZIP1, PPIA, PLA2G4C, DPP7, ARHGEF17, SIRT3, ABCA7, ERGIC2, DIS3L2, C8orf90, ARID1A, WSCD1, BRF2, ADAMTS10, ADAP2, PHLDA3, AP2B1, UCKL1, CEP164, ACSF3, DYNLL2, MICAL3, TGFBR3L, SACK1E, NPTX2, SCRN1, EGFR, GADD45B, KLF11, CD2BP2, ST8SIA4, SYT3, GBX2, SDK1, IFTAP, IL17RC, FAM167B, SORCS1, TBX1, CRIPT, SAMD5, HAO1, LTA4H, FBXO31, SERPINB12, RRAGD, BCOR, MYORG, OR51D1, KRABD3, GRAMD2A, POFUT4, DCAF4, SYNDIG1, H1-4, ZNF671, DBX1, LARS2, PRDM7, MTHFD1L, ALLC, INKA1, NR5A1, CRX, AGRN, EDAR, CCNQ, VOPP1, TIPE3, FCRL5, ZNF668, ATP6AP2, RANBP3, LNPK, ZNF185, ITGA3, ERC2, MYT1L, FAAP20, CPNE2, SLC6A16, ZNF433, MRPL28, HUS1B, NARS1, SUGP2, GSE1, SGK1, LRRC27, SYNGR1, GMEB2, AFF3, ZFP30, LHFPL2, IFITM3, PICK1, GLIS1, MRGPRE, RET, FSIP1, BOK, SETD3, MAP3K19, MADD, BOD1L1, ERRFI1, BRD1, AGA, PLPP7, PRR13, CACUL1, HNRNPUL1, MR1, TLN1, CCDC28B, SEC16A, SLC6A18, NPVF, YARS1, RCE1, CAPN11, DENND10, MED10, DYSF, ESPNL, IGFL1, TAF8, SACK1D, AS3MT, FRAT1, ZNF804B, TMTC1, TNS3, STARD10, SCAMP5, NOG, COL1A2, ZNF431, IDH2, IQCF5, LDLRAD3, ARPC1B, HERPUD1, NDST2, SNTB1, NT5DC2, DNAI2, ABCC8, CD160, NKD1, CFAP46, CTDSP2, CBLB, FHL2, SLC4A11, EFCAB10, MME, NOCT, UCP1, DNAJB12, DLC1, TNRC18, TNRC6B, RND2, TIPE1, PROKR1, CNTN2, CAMKK2, CD63, FAM194C, OSR2, DGKI, FAM162A, ST6GALNAC2, AMOTL2, MEF2A, DDX47, SLC12A3, SLC45A1, CYP11B2, NAV2, DENND1B, GALNT6, RBM19, IDUA, PWWP3B, COL6A5, RGS12, KIF5B, KCNK5, PSTPIP1, PLEKHG3, CENPP, EDN3, HSD17B3, NSG1, COMTD1, SSTR3, CCL22, SLCO4A1, EXT1, RAD51B, SRGAP3, B4GALT5, FKBP9, LOXHD1, PRR36, CELA3B, GPR12, TRAP1, FBXL12, FCRLA, DLGAP3, PAIP2B, CAB39L, NAA30, SUGCT, MMP19, TMEM184C, MAP7D1, CLDN2, APC2, C1orf167, VPS13C, SIAH3, JPH3, SUN1, SCARA5, CSF3R, NUGGC, THEMIS2, VSTM2B, RIPPLY2, BOP1, ANG, MPP2, PSMG1, FCER1G, INF2, GGACT, DNAH3, NEDD4L, HIP1, ALG9, SYN3, ADARB2, PGM1, RASSF2, UBE2H, RPH3A, JADE1, MAPKAPK3, SLC38A10, EMP2, IGF2R, MYMK, ARHGEF3, GRHL3, THY1, CHFR, GRK2, ARMC9, FGF3, ACTR3, ZWINT, PSMA6, PKD1L1, POGK, C1QL2, HPS6, TMEM163, CAVIN1, VPS16, PPRC1, NBPF1, ACCSL, CSF3, ASB6, SNAPIN, KDM6B, MVK, OCSTAMP, SEPTIN9, TNFRSF10D, CNRIP1, ST7L, PHACTR4, MYOF, TAFA5, PI4KA, USP12, RAD50, RRM2B, SNX29, ARRDC2, KCNAB1, TMC8, SLC29A3, ZNF512B, RAPGEF1, PDGFB, NUDCD3, UMOD, CD300A, CTAG1A, FAM114A2, PTK2, PDS5A, PLEK2, MIGA2, GRIN2D, ZBTB48, CNTROB, AGO2, MAP3K8, GAS7, REM2, MKNK2, TMEM89, CEP72, FBXO46, EPM2A, ADA2, SPATA31C2, TMEM132E, R3HCC1, FANCE, EXOSC9, ATP1A2, TTC8, COMP, LRP10, ARFIP1, GGCT, SOS1, CELF4, FOSL1, GLI3, PAF1, ANXA6, CLTA, NPS, ANGPT1, WIPF1, JARID2, ZBTB38, SPG21, EIF1, BLNK, CHD5, RPL39, NTN1, CAMK2N2, SLC25A48, MEGF6, CDC42BPB, TNK2, SPIDR, EFNA2, APBB1, FIS1, MCEE, EXD3, PLEC, ATOH8, IRS1, APOLD1, PDSS2, IGFL4, MYH1, LAMC3, POR, DEDD2, PHLPP1, SUFU, GRIK5, IFI30, HNRNPAB, ZIM2, SGO2, ZPBP, KCNJ18, MBD3L1, KATNA1, ITGBL1, MYLIP, DHX30, ZNF680, MPDU1, ARHGEF4, IL3, PAX2, APRT, CD4, CLIP1, PDCD10, SEPTIN10, MLF2, CERKL, HMGCS2, TRAF3, SLC38A8, TACC2, EXO5, SH2D5, NDUFB6, TLK1, KSR1, FBXO44, DKK3, USP3, NCOR2, YIPF2, TEX13C, FRRS1, TRIOBP, VAMP8, OSBPL9, BICD1, CYP19A1, SUSD4, SYT4, MT1X, RUSC2, EHD1, GFRA1, STAT6, ITGB5, PTPRN2, MARCHF10, NCAN, ATP2B4, ARID5A, SYAP1, POM121L2, MGAT3, TRIO, FAM163B, SLC25A25, NFX1, PLIN4, POLR2B, TMEM150C, ABCC3, INO80C, AEBP2, TMEM214, FTL, MTUS2, PDE6B, XYLT1, SEMA4B, FGFRL1, ANKS1B, CACNA1A, DDB2, ZC4H2, CCDC102A, PPP2R2C, BANF2, ACTN1, VDAC1, MKRN2, B3GNT7, ZNF565, PCID2, DUSP10, KASH5, SRF, HERC3, CASZ1, MAD2L2, CTNNA1, ACAA1, DAGLB, ZNF606, FN1, TGDS, SERPINA1, KCTD20, CHST2, OR6B2, RNF145, CDC42BPG, PPP4C, MYH10, SCIN, LAMC2, SNX1, RASAL3, FAM9C, ACOT11, EFR3B, IMPDH1, PLD4, ZNF20, MELK, ARF3, FGF21, SHCBP1L, GNL2, CBFA2T3, SLC27A5, CARD11, ADAMTS2, SLC7A9, CDH23, CRACDL, SLC2A2, HDGFL2, MDGA1, ZNF391, ANXA2, FBXO21, ASAP1, ALDH4A1, HMGXB3, NOX5, PHF20, TMEM131, ENG, GUK1, PPARGC1B, RPTOR, SPSB3, SCARB1, ZMIZ2, PCMTD1, COL27A1, CCN2, HABP4, VEGFA, TPTE, CASP10, KLF7, HHIPL1, DGLUCY, CPNE7, KLF4, RCC1, RXRG, SPTBN2, OTOG, ZDHHC16, THAP5, SLC7A6, AFAP1L2, EPB42, ADORA1, PAK6, EEF1A2, ARID1B, RYR3, CARD10, PRSS16, KREMEN1, IFT172, CD22, SGCA, GALK1, LMTK3, LRRFIP1, CRYAB, XKR8, CCDC183, IRF8, CTCFL, NPPC, STAT1, CLCN4, GPT2, TPRKB, HCFC1R1, MASP1, BCL11B, C16orf46, ZNF724, EYA1, FGFR1, ZNF736, CDH4, PRXL2C, ZNF41, PSAP, POLA1, SKOR2, PLA2G4F, MAD1L1, SP4, C11orf65, CEP152, SLC39A5, HAUS7, LHX3, AGPAT4, CSNK1E, UNC93B1, STAC, H1-0, DAB2IP, TGIF1, AHSG, EQTN, ZBTB47, MC1R, ZNF490, NCAPG2, DCTD, SLC25A42, TWF2, NFASC, COL15A1, RFNG, MRTFA, MBP, SLPI, CYP8B1, F7, LCN10, CD44, PRDX3, SETD5, GRN, TBP, ODF1, PLEKHM2, ADGRL2, FBLN2, C10orf90, LDLR, CDC14B, ZFYVE26, PKIG, ARL2, TP53TG5, FADS3, MAP2K3, CCT3, GRM2, GDF10, ACTL8, GNB5, PACSIN2, CCDC136, SPON2, TEKT5, GALNT15, PCDH19, MAPRE3, HEYL, SYF2, NDST1, NEBL, CCDC180, MYO18B, CENPE, GAK, GAMT, ECHDC1, FAM3D, WAPL, ZBTB16, DCTN2, SYT5, KLHL28, SH2D7, NRIP2, PTPRO, RSL24D1, OS9, FBN1, MAN2B1, FSTL5, LMF1, ELAPOR1, SOBP, PAPPA2, NSD1, BRD7, DRICH1, TBCD, RAD18, TP53RK, RPN1, LGI2, NRG2, ARHGAP22, NACC2, RUNX1, CPT1C, GPR161, GAP43, PTPRU, CENPA, ETS1, KAZN, CNOT12, STPG2, SOX3, RUSF1, ZNF648, E2F4, SCUBE2, KLF17, KIF1B, DYNLT5, MATN2, ITM2B, FCGR3A, ZNF568, ACKR5, TAGLN, SMIM45, PBX1, ORAI3, RRP8, NFATC1, OR52M1, PLB1, KCNH8, PAX9, TMEM63C, DNMBP, ARID3A, HMGN3, PLD2, BMPR1A, WSB1, FADD, ZNF491, TUBB6, ATAD2B, TBC1D2B, ALYREF, MMP25, ATF4, IFNLR1, LGALS3, ZNF737, GHDC, COL5A1, CRNN, KCP, PNPLA7, ZSCAN23, UQCC1, FHOD3, STK32B, ZNF618, ITGAX, CARHSP1, RASGEF1B, MGST2, NEK10, CSF1, VPREB3, DSTYK, ZSCAN16, TBX4, SHANK2, TOMM70, ZC3H8, PDZRN4, SLC39A14, LDLRAD4, ADAMTS17, CPM, PSMD9, SNAI3, AGAP1, ADAMTSL3, EBF4, TASP1, UBR2, ARAP2, PROSER2, CERK, DPH3, DPF1, RND3, FAM50B, CPT2, SBF1, GPRC5A, TMEM181, LARP4B, ROBO2, RBMXL2, GRIK2, ZIC3, FLRT1, DDX10, LAMA5, VRK2, TOP1, IQSEC3, UQCR11, TBX6, SOD3, NMNAT3, CIROZ, GPR39, UBE4B, ADAM12, RFLNA, USH1C, EFCAB6, LAMB2, COMMD7, COL4A2, STS, NCBP3, TIMELESS, IGSF21, METTL2B, OR5C1, EPHA10, ZNF579, PLK1, KIF25, DHODH, RASA2, LZTS2, SEC13, GALNT16, CHRNA1, ACTR3C, KCMF1, MAJIN, AIFM2, NTRK3, NDRG1, ITGA6, RGS6, ALKBH5, SEPTIN5, TNFRSF10A, SCARF2, SERPINB2, PRICKLE4, OSBPL7, SNX9, PIM3, EXOSC6, ZMIZ1, CHST1, TBC1D24, FOXRED2, NEB, ZFPM1, CACNA1S, SSTR1, CCNB1IP1, SMNDC1, RPP38, BRI3, PPP1R35, CD83, ADRB2, XRN1, NFS1, KRAS, NRXN2, BTG2, SLC16A7, ZDHHC6, GPR157, NQO2, ZNF678, TBC1D2, DLEC1, PTCH1, GADD45A, ADPRHL1, PIGX, TOP2A, LRRC14B, RRBP1, LPIN1, ZFYVE28, AGAP3, PLA2G12B, DPP4, LYN, PITPNC1, SIN3B, BAIAP2, EAF1, MED15, YY1AP1, IFNGR2, SMCHD1, ARRDC1, PSMC6, LHX2, DOCK5, NOL4L, SGCG, GTF3C1, CSGALNACT1, SPAG9, PDE4B, RALGDS, CFAP77, GNAI1, HGS, CRTC1, ABHD5, LHPP, FOXD4L5, HMX1, ZBTB43, TRIM36, GPAT3, TMEM51, SUCLG1, ABTB2, TENM4, TOR2A, SCAPER, PTRH1, GTF3A, METRNL, CREG1, QPCT, FARP2, SLC43A3, LANCL2, SLC35G3, GPR25, DZIP1L, LYRM9, GRID1, PTTG1IP, MICAL2, TBC1D10A, KIAA0319L, ARHGEF2, ATP11A, TRIM47, ARMC2, SERPINH1, HSPB1, ABCF3, MLLT1, CWC15, BEND7, GADL1, KCNN3, FBLN1, ELL, PKP1, DNAJB6, SASH3, SPATA21, PGS1, MICALL2, ZDHHC19, ELN, PXDNL, ZFP90, ARL1, SMTN, SERPINE1, CRAT, AFAP1, RPL32, CEACAM1, IMPG2, ITGB2, PTCRA, KRT35, SHISAL1, AACS, PRKCH, KLHL24, PDIA5, ATP1B3, PGLYRP4, NT5M, NEURL1B, CFAP74, CHMP6, BMP1, FAM131B, KCTD16, SLC1A7, CFDP1, PRR5, DCLK1, PARS2, RALGAPA2, INHBE, TUBGCP2, LOC728743, SSH1, ZFP36L1, COQ7, ABCC12

Column: 41467_2024_53295_MOESM6_ESM.xlsx-D14_IR-Unnamed_6
Genes (927): FGL1, WDR75, FOXB1, ZHX3, MAEA, SLC35F1, FIGNL1, TXN, SERPINB7, ARFGEF2, FGFR2, ACTL8, MPZL1, ARMC1, SST, GRIP1, ELAVL4, POU3F2, WDR1, CDK14, XXYLT1, SCARA5, SMC5, GNLY, HOXA1, ADRM1, MYO5B, P2RX7, CD207, IKZF2, TACR1, ITGA9, NMNAT3, POLK, PTPN20, TRAF2, BOC, EMB, EXPH5, KLHL6, PLCL1, MCTP1, EPB41L4B, PIWIL2, CSNK2A1, CD80, SLC19A2, KIZ, ANKH, NCKAP5, GPR88, CYGB, SPP1, PDGFRA, NFE2L2, HMCN2, FAF2, CEP85L, NR3C2, TMEFF2, AOAH, PTPRM, PRKDC, ZMAT4, COL9A1, RERG, SIAH1, HS3ST5, L3MBTL1, RCAN2, MYO1H, HTRA1, EXTL1, KLHDC7A, HMGCS2, FAR1, BBS5, GGACT, ANKS1B, ABCA4, PGM5, PKNOX2, SUSD6, SRSF5, B4GALT5, RPEL1, ACP2, MMS19, CPE, TAF5L, CD82, AAMDC, GALNT13, ACSL6, SPMIP9, FARP1, EDA2R, PIK3AP1, RHOH, FUT8, KLC2, CCDC190, TNRC6A, PTPRC, CYRIA, DNAJB5, PSD3, LOC101929614, AMY2B, UBE2E1, MAP2K5, EHF, CEP162, STYK1, CCDC68, SORCS1, KIAA0319L, PDE4D, FER1L6, NRCAM, DNAI1, KIF13B, RXFP2, FOXJ2, PEX2, CCN6, GSAP, MAS1, MYO3B, ARL4AP5, CD44, ADAM9, HSD17B2, CAPRIN1, NT5M, IRX6, MTCL1, GRM6, OLFM1, CDC42BPB, RAI2, CHST8, CPNE4, LIMCH1, KHDRBS3, ZFPM2, FAM240B, CRYBB3, ITGB6, DRAM1, HBS1L, FANCM, FPR1, RAB40AL, CD58, MAPRE2, ZDHHC6, MOB3B, MEST, BRINP1, CTNNA1, LDLRAD4, KMT2D, GFRA2, FER, GSK3B, TRANK1, GABBR2, NCOR2, KBTBD12, DYRK1A, RAPGEF6, MITF, PDE1A, SPECC1, BCKDHB, RAB3GAP1, SLC9A8, RNF133, ANO3, DIRAS2, AQR, GDAP2, HMBOX1, BECN1, GPCPD1, PHGDH, ARSJ, GCLC, PLIN2, GJE1, SNX24, LARGE1, NRP2, KCNK2, EPM2A, ZSCAN20, PAWR, USO1, ZNF385B, RAB2A, USH1C, PCBP3, ZNF714, RTTN, LCORL, CCL2, CCDC85A, PHACTR1, DOCK8, AKAP13, ADCK1, MAP4K4, PTGFRN, SUGT1, ANK2, MCM5, VEPH1, CPM, SHPRH, IRAK1BP1, UBL4B, PPIL6, SCAF4, LRATD1, SLC25A21, PDGFRB, BCAR3, FBXO28, RPAP3, SNX1, CDPF1, ANXA11, FJX1, FRMD3, ARID5B, SAMD9, GAP43, ANTXR1, FAM13A, BMP6, ARL6IP6, KIF16B, CYP4F22, ABRA, POLR3G, LHFPL2, DENND1B, UNC5CL, IGSF23, PPFIBP2, FAM163A, DOCK2, LRRC18, RUFY3, CXCL8, RAB28, MROH2B, RMP64, MCTP2, TLK1, SMC3, CPSF7, FUNDC1, RPS29, GIPC2, NABP1, CFAP298-TCP10L, CCDC88A, CGRRF1, NUAK1, ANXA5, RASSF9, CCDC42, PKP4, CLK3, SGMS1, PPP1R3A, MAIP1, ALCAM, FBXO32, HEATR5A, GNRH2, GJA1, PPFIBP1, PNLIPRP3, DPP4, COPS8, ERCC6L2, NOG, UBE3D, ADGRV1, KAZN, ANKMY2, PROM2, BAZ2B, HINT1, TFDP2, PITX2, HK2, OPCML, TGIF1, CSNK1G3, AVPR1A, ZBTB7C, WDR59, LSM14B, PCNX1, DENND10, TLL1, POFUT3, ZPLD1, LRMDA, CPEB1, STK32B, DDAH1, TMEM132D, PKD2, RANBP6, ROBO1, DCLK3, STK3, SMYD3, ANO6, FBXL5, NTRK3, KIF21A, AGTR2, MGAT5, KCNF1, WWP1, MYO18A, CBLB, CA10, TRABD2B, RORA, AADACL3, SARAF, BRINP2, MYO5A, AKAP19, PHF20L1, TLE1, RBM47, COL24A1, GLIS3, CYP3A4, ADGRB3, ADAMTS3, NIBAN1, ADAM22, ELP4, RUSF1, MYH1, PTPN1, SLC30A8, C1orf94, TEX9, COL6A5, ZNF80, KATNA1, ALDH1A2, FGF12, ARPP21, ALPL, SELENOP, DMRTA1, SERPINB2, RAB3IL1, ADO, ST8SIA5, EFHD1, CNTN3, LPP, TLN2, ADGRD1, GJA8, SPRR1B, SYT1, SMYD5, HP, MBD2, CEP192, DLC1, CCT5, MERTK, NAT2, PDSS1, DDIT4L, ARL8A, FOXJ3, COPA, TRIM55, CLVS1, POC1B, NDRG1, LHCGR, PPARG, MALRD1, OR52E1, KREMEN1, ARHGAP32, LRRC69, SP110, TMCC3, GSTA2, ZC3H12A, RGL1, B3GLCT, PTGS1, C1orf116, MSX2, CYP3A7, RIOK2, ONECUT2, STUM, ANKRD44, CEP128, COLGALT2, TSPAN5, CCL8, ANKRD7, RBMS1, MACROD2, JAZF1, RALY, ADD2, ARSB, IL16, FNDC3B, OSR1, PRUNE2, CDK5RAP2, PDLIM3, XDH, DUOX1, KCNA5, TOPAZ1, IMPG2, CFAP161, SNRPE, APOL3, NUP98, MAP2K3, DNAAF9, POU4F2, PAPSS2, CYP26B1, ACTL7B, ADAMTSL1, CFLAR, ZC3H12C, TRIM32, PTGER2, DCANP1, PRDM9, CARF, COLQ, STT3B, ZNF148, PDE6B, MBNL3, PSAT1, MMP2, TLE4, ANO10, PRDM2, ST6GALNAC5, SRD5A2, TBCA, FAM170A, ACTBL2, BTBD9, ABLIM1, LEPR, ENPP6, ZNF518B, GPAM, PRRG1, LANCL1, TAB2, CKS2, NOS1, BRI3, XPO6, GEMIN2, BANK1, PRDM5, SCYGR10, PPP4R2, PAK3, MID1, RASSF6, PEG3, CDC14A, PLXNA2, URB1, COL23A1, TRPC6, VSNL1, SPART, WAPL, RNF144A, CASK, ZNF462, CFAP95, SLC16A10, VSTM4, CXCR4, LOXHD1, OR56B1, DMD, CNTNAP2, NREP, SLC6A15, KCTD13, MRO, POU1F1, PRRG4, SLN, DGKI, PDE8B, SEC14L1, STEAP1B, SPATA18, AKR1B1, ANKRD30B, KIF2A, STAT1, SLC17A2, CDH6, NRSN1, PREX2, GJA5, PIP, GPR149, DNAI2, PTTG1IP2, SLC1A1, ERN1, SMC6, MYPN, UNC5B, IL22RA2, RPUSD4, PLD5, GPR156, PTGDR, IYD, KIAA1210, NYAP2, RUNX1T1, SLC4A4, AXDND1, TECTB, CTSF, NAA15, RNF150, GLRA2, SCN1A, ABCG2, CEBPA, LRRC17, GOLGA8B, CACHD1, AMBN, SDHAF4, IFNGR1, ESX1, FBLN2, CDC14C, FAM174A, OR51B6, CLMN, FOXP1, ANKRD34B, VAMP4, OSGIN2, NEGR1, SNAP25, SEMA4D, MAOA, CRHBP, SHISAL2B, RNF220, SHANK2, B3GALT1, SPATS2L, SRBD1, HTR2A, MECOM, SHROOM4, KCNIP4, ELMO1, CHI3L2, PRSS54, SCNN1B, ZNF236, ABCC12, JAML, KDM1B, SMCO4, SORBS1, APP, VPS37C, ATG7, AMFR, VCAN, KCNIP2, MARCHF1, CD34, CDH12, KSR2, TPM1, MXD1, TNR, SFXN1, BCL2L14, FBXW11, NCF2, UBXN2B, PFN4, PAK1, SYK, SUMF1, EFNA5, FNIP2, NCALD, NNT, RAD51AP1, CLIP2, LSM1, ADGRF1, STK10, CDCP1, LRRC41, RGS4, NEK5, STON2, GORAB, AIG1, CSRNP3, COP1, NEK6, PLCB4, ARSG, TACR3, SNIP1, HS6ST1, CAST, RFLNA, SAV1, TRPM3, SATL1, TTC12, ZNF423, WNT3A, SMPX, SLC43A3, COL5A2, RSPO2, SERPINB12, NPSR1, FBLN5, DCDC1, RGS6, ERICH1, TPP2, RBMX, PBX1, USP37, PDGFD, PLA2G4C, ENTPD1, DROSHA, SERPINA5, PCMTD1, MATN1, MACROH2A1, DPYS, CDS2, ATP6V1H, ERC2, ANKIB1, TMEM217, DCLK2, CHRM3, ALMS1, QPCT, NAT1, CYP4F12, TTC7B, TDP2, DAG1, SNTN, CFDP1, OLFML3, RAP2C, ANO1, UBA6, COMMD9, SRGAP1, BPIFB1, POMP, TRAPPC9, SLC22A3, FMN1, CAMK4, FBXO9, PHLDA1, VPS13B, SND1, MNAT1, DMAC1, PLPP3, TPH2, ULK4, CCDC91, SYT13, WDR43, CTNNBL1, CAMK1G, LYPD3, P4HA1, PDLIM5, ATP6V1B2, TOX4, DCN, CST2, TRMT11, ANAPC13, TENM4, PCSK1, GNA14, ZBTB20, AP4E1, PNPT1, TRIM67, PRELID2, ACKR4, NCOA3, ANKRD26, RIPK2, SYNPO2, SGCD, PDE4B, KLF4, UBE3B, MME, SLC2A12, NSMCE1, FRY, MAP2, VWC2, SLC35D4, CTSK, FRAS1, STON1-GTF2A1L, CMPK2, SCIN, REPIN1, EPB41L4A, OXR1, SPTSSA, BCAS3, PHYKPL, ADAMTSL4, SPPL3, LSAMP, RCN1, ADGRL2, ATP10B, BLTP1, OAT, RAPGEF4, OR6J1, SIL1, GALR1, ARL8B, KCNJ15, ASAP1, KCNAB2, C4orf36, KCNK13, FERMT1, DCT, MSTN, EMC8, PXDNL, SLC16A2, LOC128031834, MACF1, LRRC7, SLC35F4, THBS1, CRHR2, RIMS2, LRRC30, GAREM2, ARHGEF4, GRID2, SNX7, EDNRA, SYBU, TP63, SCN5A, ATP8A1, TFAP2C, RPS6KA2, LHX6, ZNF331, CSGALNACT2, FURIN, GPHN, ANO2, SRD5A3, ENDOD1, SCML4, ERH, ROBO2, GJB6, SPIRE1, STIM1, CRACR2A, STS, TIPARP, RIT2, NLN, EHBP1, PIGB, SMARCA2, DSCAML1, NBEA, CPB1, PHLPP1, FMN2, LSM3, LY96, BMPER, CNBD2, PPP3CC, KCNQ3, C4orf54, RFTN2, MARK1, ALDH8A1, SGIP1, ANXA6, ELMOD3, SEPTIN11, ARHGAP20, PNPLA4, CNOT10, ATP1A4, ELOVL6, LAMA3, PRRX1, LAMC2, MMRN2, SEMA5A, FAR2, EPHB1, CFAP61, PROX1, GSDME, TGM5, ABI3BP, ADCY1, PLXNA4, SLC38A1, THOC1, MAPK4, MED30, UST, TFB1M, STC2, GJB7, NTRK2, KCNN2, STBD1, CACNA1E, VWA8, KPRP, TDRD7, GPR39, FRMPD4, CNIH4, RPH3A, CD109, NGF, KCNH7, ARNT2, RET, KCNIP1, NMUR1, ASPG, VPS36, LOC400499, VOPP1, CLU, PTGS2, CCDC192, SH3YL1, PAPPA2, SAYSD1, PRKCH, RASEF, IL13RA2, DLGAP5, ADAMTS18, MAPK10, GAB4, TTR, MAGI3, LNX1, RUBCNL, KCNMA1, BCL9, SPOCK1, CORIN, NDST1, DYRK4, DLG2, SDK1, BMP2, CMTM7, USP19
